Paper: PMC9805354
Gene lists read by software from the paper's tables and supplementary files (Rummagene). Names were converted to human gene symbols, whatever the organism studied; row order is not kept.

Column: v1.xml-Table_1-Gene
Genes (11): BGLAP CAT COL1A1 GAPDH GPX1 RUNX2 SIRT1 SOD1 SOD2 SP7 SPP1
